Gene lists read by software from the paper's tables and supplementary files (Rummagene). Names were converted to human gene symbols, whatever the organism studied; row order is not kept.

Genes (5): NPS ADAMTS2 NPL NPC1 AGXT
Column: 1471-2229-8-45.nxml--NPA_motifs
Caption: this fourth clade have a weak overall sequence similarity to MIPs in general (about **3**)  Aromatic/arginine filter of PpMIPs and MIPs of the XIP subfamilyLoop BNPANPTNPCNPSNPINPLNPVSPT

Paper: PMC2386804
